Gene lists read by software from the paper's tables and supplementary files (Rummagene). Names were converted to human gene symbols, whatever the organism studied; row order is not kept.

Genes (796): ABCA1, ABCB1, ABCF1, ABHD14B, ABHD6, ACMSD, ACSL1, ADAM18, ADAM19, ADAM22, ADAMTS20, ADAMTS9, ADAMTSL1, ADCY9, ADD1, ADGB, ADGRF5, ADGRG6, ADGRL2, ADGRV1, ADK, AFF1, AFF3, AGBL1, AGBL4, AKAP6, ALDH1L2, ALDH9A1, AMIGO3, ANK3, ANKH, ANKRD33, ANKRD46, ANKRD6, ANKS1A, ANKS1B, ANO4, ANO6, AP3M1, APPL1, ARHGAP15, ARHGAP22, ARHGAP27, ARHGEF10L, ARHGEF28, ARHGEF3, ARHGEF38, ARID3C, ARID5B, ARL6IP6, ASIC2, ASTN2, ATF7IP, ATG16L1, ATP23, ATP5PB, ATRNL1, AUTS2, AVL9, AVPI1, B3GLCT, BBS1, BBS9, BFSP2, BMP1, BMPER, BPGM, BRINP2, C10orf90, C1QL1, C8orf34, CAAP1, CACHD1, CACNA1E, CACNA1S, CACNA2D2, CACNA2D3, CADPS, CAGE1, CAMK2B, CAMKMT, CAMKV, CAMSAP2, CAND2, CAPN13, CARMIL1, CATSPERG, CAVIN4, CCDC122, CCDC13, CCDC141, CCDC146, CCDC157, CCDC178, CCDC81, CCDC83, CCDC85A, CCDC91, CCHCR1, CCL19, CCL27, CCR3, CCSER1, CD34, CD36, CD96, CDH12, CDH18, CDK14, CDK6, CEMIP, CEP85L, CERCAM, CERS6, CFL1, CGAS, CHD3, CHIA, CHN2, CHODL, CHST11, CIPC, CKM, CLDN12, CLVS2, CMAS, CMPK1, CNBD1, CNGB3, CNOT6L, CNTFR, CNTN2, CNTN5, CNTNAP2, CNTNAP5, CNTRL, COBLL1, COL25A1, COL6A3, CPNE1, CPPED1, CPVL, CREBZF, CRISPLD2, CSMD1, CSMD2, CSNK1G3, CSRNP3, CTIF, CTNNA2, CTNNA3, CTNNAL1, CTNND2, CUEDC1, CUTC, CUX1, CWC22, CXCR4, CYP4F22, DAB1, DAB2IP, DAG1, DCBLD1, DCC, DCTN3, DDAH1, DDR1, DEF6, DENND1A, DEPDC5, DFFA, DGKH, DHX15, DIAPH1, DIS3L, DLG2, DLGAP3, DLX6, DMAC1, DMKN, DMXL2, DNAI1, DOCK3, DOCK4, DPF3, DPP10, DPP3, DPYSL2, DRD2, DRD5, DSE, DTWD2, DUS2, DUSP26, DUSP4, DVL2, DYNC1I1, DYRK1A, DYSF, EBF2, EFNA3, EFNA5, EFR3A, EIF2B5, EIF3E, EIF4E3, ELAVL2, ELP1, EMC2, EMCN, EML1, EML4, ENOX1, EPDR1, EPHA5, EPHB1, EPHB3, EQTN, ERBB4, ERCC8, ERI3, ESR1, ESRRB, EXD2, EXOC4, EXTL1, EYA2, FAM110D, FAM114A1, FAM13A, FAM171A1, FAM171A2, FAM219A, FAM227B, FAM89A, FAR1, FASTKD4, FAXDC2, FBXL20, FCHO2, FHAD1, FHIT, FIGN, FMN1, FMN2, FMNL2, FN1, FNDC1, FREM1, FRMD4B, FRZB, FSTL5, FYCO1, FYN, G6PC3, GABARAP, GABBR2, GABRG2, GALNT13, GALNT16, GALNT17, GALNT3, GAS2L3, GFM1, GFPT1, GFRA1, GGCT, GIGYF2, GLI3, GLIS1, GMPPB, GNG12, GOLIM4, GOLT1B, GOPC, GPC5, GPC6, GPR141, GPR158, GPR42, GRB7, GRHL2, GRIN2B, GRIN3A, GRIP1, GRM1, GRM4, GRM5, GRM8, GSAP, GSN, GTF2B, GTF2H4, GTF3C1, GUCY1A1, GYS2, HAP1, HBE1, HBG2, HCN4, HDAC5, HDHD2, HESX1, HEXB, HHIPL1, HIBADH, HIVEP2, HIVEP3, HPSE2, HR, HRG, HSF2, HTR1E, IBTK, IFT122, IGFN1, IL11RA, IL17RD, IL7, INAVA, INKA2, INO80B, INSRR, INTS12, IP6K1, IQCF1, IREB2, ITGA7, ITIH4, ITK, ITM2B, JADE2, JAK2, JUP, KALRN, KATNIP, KBTBD2, KCNH1, KCNK1, KCNK2, KCNK6, KCNMB2, KCNMB3, KCNN3, KCTD16, KCTD8, KHDC1, KIAA0825, KIF16B, KIF21B, KIF24, KIRREL3, KIZ, KLC1, KLHL29, KLHL32, KRT5, KRT7, KRT75, KRTAP22-1, KRTAP3-2, KRTAP3-3, KRTAP6-2, L2HGDH, LAMA2, LAMC2, LARGE1, LARS2, LBH, LBX2, LCLAT1, LDB2, LEMD1, LGI1, LGI3, LHFPL2, LHX2, LIMD1, LINGO1, LINGO2, LIPJ, LOXL1, LPAR6, LPP, LRMDA, LRP12, LRP1B, LRRC4C, LRRC52, LRRFIP1, LRRTM3, LRTM1, LSAMP, LSG1, LXN, LYPD6B, LYRM2, LYSMD2, LZTFL1, LZTR1, MAGI2, MAGI3, MAML3, MAP2, MAP2K1, MAP3K19, MAP3K20, MAP3K6, MAPK14, MARCHF11, MBD4, MCC, MCM3, MED27, MED4, MEP1A, MGAT4C, MGST3, MITF, MMP16, MMP20, MMP26, MOGS, MORN5, MOV10, MRPS22, MSANTD3-TMEFF1, MTERF3, MTPAP, MUSK, MVB12B, MYO1H, MYO3B, MYO5A, MYO5B, MYORG, NALCN, NALF1, NCALD, NCAM1, NCKAP5, NCMAP, NCOA2, NDUFAF1, NDUFAF2, NEDD4, NELL2, NENF, NFASC, NFATC2, NFS1, NGLY1, NHSL1, NKAIN3, NLGN1, NLRC5, NOPCHAP1, NOX4, NR1H4, NR2F6, NR4A3, NRG1, NRG3, NRXN3, NTNG1, NTRK1, NTRK3, NUAK1, NUP35, NUP88, NXPE1, NXPE2, NXPE4, OLFM3, OLIG2, OPRD1, OR51S1, OR6Y1, ORC3, OXR1, PADI4, PAFAH2, PALM2AKAP2, PARD3B, PAWR, PBX1, PCBP4, PCDH15, PCDH9, PCGF1, PCGF2, PCLO, PCNX2, PCSK5, PDE1A, PDE1C, PDE4D, PDE6C, PDIK1L, PDS5B, PDZD2, PEBP4, PELI1, PEX14, PEX5L, PHACTR2, PHACTR4, PHF23, PI4K2A, PIK3C2G, PIK3CA, PIK3R1, PIP4K2A, PKD1L3, PKHD1, PKNOX2, PLAGL1, PLEKHA7, PLPP1, PLXDC1, PLXNA2, PLXNA4, PNPLA8, POC1B, PON1, PON3, POT1, POU2F3, PPARGC1A, PPM1J, PPP1R12B, PPP1R17, PPP2R5A, PPP3CA, PPP6C, PPP6R3, PRDM12, PRELID2, PRICKLE2, PRKG1, PRKG2, PRPF40A, PRR5L, PRSS3, PRSS51, PRSS55, PSD3, PSMA8, PSORS1C1, PSORS1C2, PTGS1, PTK2B, PTPRD, PTPRG, PTX3, PXDNL, RAB11FIP1, RAB14, RAB28, RAB3C, RABEP1, RALA, RARS1, RB1, RBFOX1, RBM12, RBM20, RBM33, RBM39, RBMS3, RCC1, RERGL, RFC3, RGMB, RGS22, RGS6, RGS7, RHOC, RIMS1, RMDN2, RMDN3, RMND1, RNF123, RNF14, RNF215, RNF220, RNLS, ROMO1, ROR2, RPA3, RPL32, RPL4, RPP25L, RPSA, RTF1, RUNDC3B, RUNX1, SACM1L, SAMD8, SARDH, SAXO4, SCAI, SCARA5, SCG3, SCIMP, SCN2A, SCUBE1, SCUBE3, SDK2, SEC14L2, SELENOP, SEMA3C, SEMA6D, SENP8, SERTAD2, SEZ6L, SF3A1, SFTPC, SGCZ, SGIP1, SGK1, SGSH, SH3D19, SHC1, SHROOM3, SIPA1L2, SKA1, SLC14A2, SLC16A7, SLC16A9, SLC17A8, SLC1A1, SLC26A11, SLC29A4, SLC2A9, SLC30A2, SLC35F1, SLC39A8, SLC41A2, SLC41A3, SLC4A2, SLC5A4, SLC5A7, SLC7A2, SLC9A1, SLC9A4, SLCO1B1, SLCO1B3, SLCO3A1, SLIT3, SMIM12, SNAPC5, SNTB1, SOBP, SOST, SOX6, SPATA6L, SPMIP6, SPMIP7, SPOCK1, SPSB1, SPTBN5, SPX, SQOR, SSH1, SSPN, ST3GAL1, ST8SIA1, STAB2, STAC2, STIL, STMN2, STON2, STRBP, SUCLA2, SUGCT, SUSD5, SV2B, SVIL, SYT2, SYT7, SYTL1, SYTL2, TAF1L, TAF4B, TAFA3, TATDN3, TBC1D23, TBC1D4, TBCA, TBXAS1, TCF20, TCF4, TCP11, TDRD1, TEK, TENM2, TENM3, TEX10, TGFBR2, THAP7, THSD7B, TIPIN, TLE4, TLX1, TM4SF5, TMEFF1, TMEM126B, TMEM171, TMEM245, TMEM53, TMEM63C, TMOD3, TMT1B, TMTC1, TNFRSF10C, TNKS, TNPO1, TNRC18, TOMM20, TOR3A, TOX, TP53I11, TP63, TRAF1, TRAIP, TRIM63, TRIQK, TRNAU1AP, TSPAN13, TSPAN15, TSPAN18, TSPAN5, TSSK1B, TTC21A, TTC28, TTI1, TTLL11, TUBAL3, TXNDC11, TYR, UBA7, UBAP1, UBAP2, UBE2R2, UBTD1, UBTF, UMAD1, UNC5C, UNC80, UPP2, USH2A, USHBP1, USP44, USP47, UTRN, VAC14, VARS2, VEPH1, VPS54, VSTM4, VTI1A, VWA2, VWA8, VWC2, WBP1, WDFY4, WDR77, WLS, XIRP2, XYLB, YKT6, YTHDC2, ZDBF2, ZDHHC13, ZDHHC22, ZDHHC24, ZFHX3, ZFP64, ZFPM2, ZFYVE16, ZHX3, ZMAT3, ZNF177, ZNF3, ZNF365, ZNF385B, ZNF385D, ZNF442, ZNF559, ZNF559-ZNF177, ZNF560, ZNF653, ZNF76, ZPBP, ZWILCH
Column: 41431_2020_699_MOESM1_ESM.xlsx-Table_S5_9-Unnamed_10
Caption: Version with tracked changes

Genes (770): ABCB11, ABCB5, ABCC10, ABCC2, ABCC4, ABCF2, ABLIM1, ABTB2, ACADS, ACMSD, ACTA1, ACTN3, ADAM22, ADAM32, ADAMTS6, ADAMTSL1, ADCK2, ADCY8, ADGRB3, ADGRL2, ADGRL4, AEN, AFAP1L2, AFF4, AGR2, AIF1, AKAP12, AKAP13, AKAP19, ALG14, ALG9, ALK, ALKBH1, ANKRD44, ANKRD45, ANKS1B, ANXA10, AP1B1, AP1G1, APOBEC3F, APOBEC3G, AQP1, ARAP2, ARHGAP24, ARHGAP26, ARHGAP27, ARHGEF38, ARPP19, ART3, ASF1B, ASIC2, ASTE1, ASTN2, ASZ1, ATF6B, ATOSA, ATOSB, ATP2C1, ATP6V1G2, ATP6V1G3, ATXN7, ATXN7L1, AUTS2, B3GALT4, BAG6, BCAR3, BCAT1, BCCIP, BEST1, BMPER, BNC2, BRCA1, BTRC, BUD23, C17orf58, C19orf73, C1QL3, C1orf141, C3orf52, C4orf17, C6orf15, C6orf47, C8orf34, CABCOCO1, CACNA2D3, CACNB1, CACNB2, CACNB4, CACTIN, CADPS, CADPS2, CALN1, CAMK2B, CARMIL1, CASTOR1, CAV2, CCDC148, CCDC186, CCDC192, CCDC33, CCDC7, CCSER1, CCSER2, CD226, CD28, CD44, CD58, CD5L, CD6, CD9, CDA, CDC14A, CDC42BPG, CDCA7L, CDH11, CDH12, CDH2, CDH20, CDH23, CDH8, CDHR1, CDHR3, CDIN1, CDKAL1, CDKN2B, CDSN, CEBPZ, CEP57, CERS6, CFTR, CHRD, CHST11, CHST8, CHTOP, CIB4, CLCA4, CLCN2, CLCN3, CLDN10, CLIC1, CLINT1, CNBD1, CNDP2, CNOT10, CNR1, CNTFR, CNTLN, CNTN5, CNTNAP2, CNTNAP5, COG3, COG5, COL11A2, COL14A1, COL19A1, COL24A1, COL5A1, COL6A6, COX4I1, CPA2, CPA4, CPEB2, CPED1, CPNE4, CRACD, CRHR1, CRYBB3, CSMD1, CSMD3, CSNK2B, CSRNP3, CTNNA2, CTNNA3, CTNND2, CTR9, CTSF, CTTNBP2, CUL9, CXCL13, CYB5R5, CYP4F8, DAAM1, DBNL, DCBLD1, DCC, DCDC1, DCTN3, DDR1, DDR2, DDX39B, DDX60L, DENND2A, DEPDC1, DEPTOR, DHDDS, DHX32, DIO2, DLC1, DLG5, DLGAP3, DNAAF4, DNAH5, DNAI1, DNAI3, DNAJC22, DNAJC30, DNPH1, DOCK2, DPYSL2, DRAXIN, DSCAML1, DSE, DSN1, DSPP, DTNA, DTNB, DTNBP1, E2F4, EBAG9, EBF1, EBF2, EEFSEC, EFR3B, EHD3, EIF2B5, ELAPOR1, ELMO3, EMC8, EMCN, EMID1, EPB41L3, EPHA4, EPHA5, EQTN, ERBB4, ERH, ESRRG, EVA1A, EXOC1, EXOC4, EYA4, EYS, FADS3, FAM170B, FAM180A, FAM219A, FAM241A, FAM76B, FBN2, FCHO2, FGF14, FHIT, FHOD3, FIRRM, FLOT1, FLT3LG, FMN2, FMNL2, FOXD1, FOXP2, FRK, FRMD3, FRMD8, FSTL5, FTH1, FYB1, GALNT13, GALNT16, GART, GBGT1, GCK, GDF9, GDNF, GGH, GIGYF2, GJD3, GLI3, GLIS3, GLP1R, GMEB1, GNG12, GNL1, GOPC, GPANK1, GPATCH8, GPC2, GPC6, GPR39, GRAP2, GRB14, GRIA1, GRIA4, GRID1, GRIP1, GRK4, GRM5, GRM8, GSAP, GSTCD, GTF2A1L, GTF2H4, H2AC13, H2BC13, HACD2, HBP1, HELB, HERC1, HHAT, HIPK3, HIVEP2, HIVEP3, HLA-B, HMBS, HS3ST3A1, HS3ST5, HS6ST3, HSPA1A, HSPA1L, HTR2A, HTT, HYOU1, IBTK, IDO2, IGF1, IL38, IL6, IMMP2L, IMPG2, INKA2, INSYN2B, INTS12, INTS6, ITGA2B, ITGA5, ITGA6, ITGBL1, ITM2C, JAK1, JARID2, JHY, KANSL1, KCND2, KCNH1, KCNH2, KCNH3, KCNJ13, KCNJ15, KCNK1, KCNN3, KCTD8, KIAA1958, KIF13A, KIF14, KIF16B, KIF1B, KIRREL1, KLF5, KLHL1, KLHL25, KLHL29, KREMEN1, KRT10, KRT28, KRT82, KRTAP4-7, L3MBTL2, LALBA, LAMB1, LAMC2, LCE1F, LCE2B, LCE2C, LCE3A, LEAP2, LGALS1, LHCGR, LHPP, LIN28B, LIN7B, LINC02210-CRHR1, LINGO2, LMOD1, LMTK2, LOC124906010, LRFN2, LRFN5, LRP5, LRR1, LRRC63, LRRC75A, LRRTM1, LSAMP, LTBP1, LTN1, LYSET, MACROD2, MAG, MAGI1, MAGI2, MAML2, MAML3, MAN1A1, MAN2A1, MANEA, MAPRE2, MAPT, MARVELD3, MAST4, MATN1, MATN2, MCF2L2, MCM6, MCRS1, MDC1, MDN1, MEF2C, MEI4, MEIOC, MEIS1, MERTK, MFSD1, MGAM2, MGAT4C, MGST1, MGST2, MKNK1, MLEC, MLXIPL, MMP26, MMP3, MOAP1, MOB3B, MOB3C, MON1B, MPP3, MPRIP, MRTFA, MSH5, MSRA, MTUS2, MUC21, MXI1, MYL1, MYL7, MYLK, MYO15A, MYO18B, MYO1D, MYRFL, NAALADL2, NAV3, NBAS, NCKAP5, NCOR2, NDST3, NDUFAF7, NEDD4, NEK1, NEK11, NEK7, NELL1, NFASC, NFIC, NFIX, NFKBIL1, NIPAL3, NKAIN3, NOL10, NOSIP, NPAS3, NR3C2, NRCAM, NRM, NRXN1, NRXN3, NUDT12, NUP205, OPCML, OR10AD1, OR2J2, OR6K3, OR6K6, PABPC4, PALLD, PARD3B, PARVA, PCDH15, PCED1B, PCSK5, PDE10A, PDE11A, PDE1C, PDE5A, PDXP, PDZRN4, PEX14, PFDN6, PGAM2, PGLYRP4, PHACTR2, PHACTR4, PHF24, PHLPP2, PHTF2, PI16, PIK3C2B, PIWIL4, PLCL1, PLEKHM1, PLEKHM2, PLPP4, PLXDC2, PLXNA1, PLXNA4, PM20D1, PMFBP1, POLD3, POLM, POLR1B, POLR1C, POLR2H, POU3F2, PPFIA3, PPHLN1, PPIL1, PPP1R18, PPP1R3C, PPRC1, PRDM5, PRDM8, PRICKLE2, PRKACA, PRKCE, PRKD3, PRKN, PRRC2A, PRRG2, PRSS35, PSD4, PSMD14, PSORS1C1, PTER, PTGFR, PTPN14, PTPRD, PTPRG, PTPRK, PTPRU, QPCT, R3HDM1, RAD51B, RAI14, RALGDS, RALYL, RANGAP1, RAP1A, RAP1GAP, RAPGEF2, RARRES1, RASGEF1B, RASGRF2, RBFOX1, RBM20, RBMS1, RBMS3, RCAN3, RELN, RFT1, RFX6, RGL2, RGMB, RGS6, RHOBTB1, RIT2, RNASEL, RND1, RNF133, RNF148, RNF182, RNF217, RNLS, ROBO2, ROR2, RPL13A, RPL19, RPL3, RPP25L, RPS12, RSBN1L, RSRC1, RXFP1, S100A1, S100A12, S100A13, S100A5, S100A6, SACK1A, SACK1B, SAPCD1, SCARA3, SCEL, SCGN, SCN2A, SCN7A, SCYL2, SDK1, SEC11C, SEC16B, SEL1L2, SELE, SEM1, SEMA3D, SEMA5A, SENP7, SERPINB9, SERPINE3, SESN2, SH3BP1, SH3RF3, SIX3, SKAP2, SLAMF1, SLC10A1, SLC10A2, SLC13A4, SLC16A12, SLC20A1, SLC22A2, SLC25A21, SLC25A24, SLC25A34, SLC35F1, SLC35F4, SLC37A3, SLC39A9, SLC41A1, SLC6A5, SLC8A1, SLC9C1, SLC9C2, SLCO3A1, SLIRP, SLIT3, SMAP1, SMYD2, SNORC, SNTG1, SNW1, SPATA16, SPATS2, SPG21, SPINK8, SPPL2C, SRFBP1, SSBP3, STAG3, STARD13, STARD3, STH, STK39, STMP1, STON1-GTF2A1L, STXBP6, SUMF1, SUPT3H, SVEP1, SWAP70, SYBU, SYCE1L, SYNE1, SYT6, TAC1, TAF4, TAF4B, TAFA2, TBC1D10A, TBC1D22A, TBC1D30, TBC1D31, TBXA2R, TEAD1, TECPR2, TECRL, TEK, TENM2, TENM4, TFPI, TGFBR1, THADA, THPO, THSD7B, TINAG, TLCD4, TLCD4-RWDD3, TLN1, TLN2, TMEM108, TMEM161B, TMEM169, TMEM229B, TMEM245, TMEM82, TMPRSS7, TNKS2, TNPO1, TNXB, TRIM31, TRIM39, TRIM39-RPP21, TRIO, TRPV2, TSBP1, TSPAN5, TTC23L, TTC28, TTC6, TTC7B, TTL, TUBB, TUSC3, UAP1, UBAP2, UGDH, UNC119B, UPP2, UQCRQ, USH2A, VARS1, VARS2, VAT1L, VAV3, VEPH1, VPS11, VPS37D, VSTM4, VTI1A, VWA7, WDPCP, WDR46, WDR70, WDR72, WIPF1, WIPF3, WLS, WNK2, WWOX, XDH, XIRP1, XPO5, XYLT1, YAF2, YKT6, ZBBX, ZBTB21, ZBTB9, ZC3H6, ZCCHC10, ZCRB1, ZFHX3, ZFPM2, ZNF311, ZNF385D, ZNF592, ZNF618, ZNF641, ZNF804B, ZNF879, ZPLD1, ZRANB3, ZXDC
Column: 41431_2020_699_MOESM1_ESM.xlsx-Table_S5_10-Unnamed_9
Caption: Version with tracked changes

Genes (769): ABCB11, ABCB5, ABCC10, ABCC2, ABCC4, ABCF2, ABLIM1, ABTB2, ACADS, ACMSD, ACTA1, ACTN3, ADAM22, ADAM32, ADAMTS6, ADAMTSL1, ADCK2, ADCY8, ADGRB3, ADGRL2, ADGRL4, AEN, AFAP1L2, AFF4, AGR2, AIF1, AKAP12, AKAP13, AKAP19, ALG14, ALG9, ALK, ALKBH1, ANKRD44, ANKRD45, ANKS1B, ANXA10, AP1B1, AP1G1, APOBEC3F, APOBEC3G, AQP1, ARAP2, ARHGAP24, ARHGAP26, ARHGAP27, ARHGEF38, ARPP19, ART3, ASF1B, ASIC2, ASTE1, ASTN2, ASZ1, ATF6B, ATOSA, ATOSB, ATP2C1, ATP6V1G2, ATP6V1G3, ATXN7, ATXN7L1, AUTS2, B3GALT4, BAG6, BCAR3, BCAT1, BCCIP, BEST1, BMPER, BNC2, BRCA1, BTRC, BUD23, C17orf58, C19orf73, C1QL3, C1orf141, C3orf52, C4orf17, C6orf15, C6orf47, C8orf34, CABCOCO1, CACNA2D3, CACNB1, CACNB2, CACNB4, CACTIN, CADPS, CADPS2, CALN1, CAMK2B, CARMIL1, CASTOR1, CAV2, CCDC148, CCDC186, CCDC33, CCDC7, CCSER1, CCSER2, CD226, CD28, CD44, CD58, CD5L, CD6, CD9, CDA, CDC14A, CDC42BPG, CDCA7L, CDH11, CDH12, CDH2, CDH20, CDH23, CDH8, CDHR1, CDHR3, CDIN1, CDKAL1, CDKN2B, CDSN, CEBPZ, CEP57, CERS6, CFTR, CHRD, CHST11, CHST8, CHTOP, CIB4, CLCA4, CLCN2, CLCN3, CLDN10, CLIC1, CLINT1, CNBD1, CNDP2, CNOT10, CNR1, CNTFR, CNTLN, CNTN5, CNTNAP2, CNTNAP5, COG3, COG5, COL11A2, COL14A1, COL19A1, COL24A1, COL5A1, COL6A6, COX4I1, CPA2, CPA4, CPEB2, CPED1, CPNE4, CRACD, CRHR1, CRYBB3, CSMD1, CSMD3, CSNK2B, CSRNP3, CTNNA2, CTNNA3, CTNND2, CTR9, CTSF, CTTNBP2, CUL9, CXCL13, CYB5R5, CYP4F8, DAAM1, DBNL, DCBLD1, DCC, DCDC1, DCTN3, DDR1, DDR2, DDX39B, DDX60L, DENND2A, DEPDC1, DEPTOR, DHDDS, DHX32, DIO2, DLC1, DLG5, DLGAP3, DNAAF4, DNAH5, DNAI1, DNAI3, DNAJC22, DNAJC30, DNPH1, DOCK2, DPYSL2, DRAXIN, DSCAML1, DSE, DSN1, DSPP, DTNA, DTNB, DTNBP1, E2F4, EBAG9, EBF1, EBF2, EEFSEC, EFR3B, EHD3, EIF2B5, ELAPOR1, ELMO3, EMC8, EMCN, EMID1, EPB41L3, EPHA4, EPHA5, EQTN, ERBB4, ERH, ESRRG, EVA1A, EXOC1, EXOC4, EYA4, EYS, FADS3, FAM170B, FAM180A, FAM219A, FAM241A, FAM76B, FBN2, FCHO2, FGF14, FHIT, FHOD3, FIRRM, FLOT1, FLT3LG, FMN2, FMNL2, FOXD1, FOXP2, FRK, FRMD3, FRMD8, FSTL5, FTH1, FYB1, GALNT13, GALNT16, GART, GBGT1, GCK, GDF9, GDNF, GGH, GIGYF2, GJD3, GLI3, GLIS3, GLP1R, GMEB1, GNG12, GNL1, GOPC, GPANK1, GPATCH8, GPC2, GPC6, GPR39, GRAP2, GRB14, GRIA1, GRIA4, GRID1, GRIP1, GRK4, GRM5, GRM8, GSAP, GSTCD, GTF2A1L, GTF2H4, H2AC13, H2BC13, H3C10, HACD2, HBP1, HELB, HERC1, HHAT, HIPK3, HIVEP2, HIVEP3, HLA-B, HMBS, HS3ST3A1, HS3ST5, HS6ST3, HSPA1A, HSPA1L, HTR2A, HTT, HYOU1, IBTK, IDO2, IGF1, IL38, IL6, IMMP2L, IMPG2, INKA2, INSYN2B, INTS12, INTS6, ITGA2B, ITGA5, ITGA6, ITGBL1, ITM2C, JAK1, JARID2, JHY, KANSL1, KCND2, KCNH1, KCNH2, KCNH3, KCNJ13, KCNJ15, KCNK1, KCNN3, KCTD8, KIAA1958, KIF13A, KIF14, KIF16B, KIF1B, KIRREL1, KLF5, KLHL1, KLHL25, KLHL29, KREMEN1, KRT10, KRT28, KRT82, KRTAP4-7, L3MBTL2, LALBA, LAMB1, LAMC2, LCE1F, LCE2B, LCE2C, LCE3A, LEAP2, LGALS1, LHCGR, LHPP, LIN28B, LIN7B, LINGO2, LMOD1, LMTK2, LRFN2, LRFN5, LRP5, LRR1, LRRC63, LRRC75A, LRRTM1, LSAMP, LTBP1, LTN1, LYSET, MACROD2, MAG, MAGI1, MAGI2, MAML2, MAML3, MAN1A1, MAN2A1, MANEA, MAPRE2, MAPT, MARVELD3, MAST4, MATN1, MATN2, MCF2L2, MCM6, MCRS1, MDC1, MDN1, MEF2C, MEI4, MEIOC, MEIS1, MERTK, MFSD1, MGAT4C, MGST1, MGST2, MKNK1, MLEC, MLXIPL, MMP26, MMP3, MOAP1, MOB3B, MOB3C, MON1B, MPP3, MPRIP, MRTFA, MSH5, MSRA, MTUS2, MUC21, MXI1, MYL1, MYL7, MYLK, MYO15A, MYO18B, MYO1D, MYRFL, NAALADL2, NAV3, NBAS, NCKAP5, NCOR2, NDST3, NDUFAF7, NEDD4, NEK1, NEK11, NEK7, NELL1, NFASC, NFIC, NFIX, NFKBIL1, NIPAL3, NKAIN3, NOL10, NOL12, NOSIP, NPAS3, NR3C2, NRCAM, NRM, NRXN1, NRXN3, NUDT12, NUP205, OPCML, OR10AD1, OR2J2, OR6K3, OR6K6, PABPC4, PAK6, PALLD, PARD3B, PARVA, PCDH15, PCED1B, PCSK5, PDE10A, PDE11A, PDE1C, PDE5A, PDXP, PDZRN4, PEX14, PFDN6, PGAM2, PGLYRP4, PHACTR2, PHACTR4, PHLPP2, PHTF2, PI16, PIK3C2B, PIWIL4, PLCL1, PLEKHM1, PLEKHM2, PLPP4, PLXDC2, PLXNA1, PLXNA4, PM20D1, PMFBP1, POLD3, POLM, POLR1B, POLR1C, POLR2H, POU3F2, PPFIA3, PPHLN1, PPIL1, PPP1R18, PPP1R3C, PPRC1, PRDM5, PRDM8, PRICKLE2, PRKACA, PRKCE, PRKD3, PRKN, PRRC2A, PRRG2, PRSS35, PSD4, PSMD14, PSORS1C1, PTER, PTGFR, PTPN14, PTPRD, PTPRG, PTPRK, PTPRU, QPCT, R3HDM1, RAD51B, RAI14, RALGDS, RALYL, RANGAP1, RAP1A, RAP1GAP, RAPGEF2, RARRES1, RASGEF1B, RASGRF2, RBFOX1, RBM20, RBMS1, RBMS3, RCAN3, RELN, RFLNA, RFT1, RFX6, RGL2, RGMB, RGS6, RHOBTB1, RIT2, RNASEL, RND1, RNF133, RNF148, RNF182, RNF217, RNLS, ROBO2, ROR2, RPL13A, RPL19, RPL3, RPP25L, RPS12, RSBN1L, RSRC1, RXFP1, S100A1, S100A12, S100A13, S100A5, S100A6, SACK1A, SACK1B, SAPCD1, SCARA3, SCEL, SCGN, SCN2A, SCN7A, SCYL2, SDK1, SEC11C, SEC16B, SEL1L2, SELE, SEM1, SEMA3D, SEMA5A, SENP7, SERPINB9, SERPINE3, SESN2, SH3BP1, SH3RF3, SIX3, SKAP2, SLAMF1, SLC10A1, SLC10A2, SLC13A4, SLC16A12, SLC20A1, SLC22A2, SLC25A21, SLC25A24, SLC25A34, SLC35F1, SLC35F4, SLC37A3, SLC39A9, SLC41A1, SLC6A5, SLC8A1, SLC9C1, SLC9C2, SLCO3A1, SLIRP, SLIT3, SMAP1, SMYD2, SNORC, SNTG1, SNW1, SPATA16, SPATS2, SPG21, SPINK8, SPPL2C, SRFBP1, SSBP3, STAG3, STARD13, STARD3, STH, STK39, STMP1, STON1-GTF2A1L, STXBP6, SUMF1, SUPT3H, SVEP1, SWAP70, SYBU, SYCE1L, SYNE1, SYT6, TAC1, TAF4, TAF4B, TAFA2, TBC1D10A, TBC1D22A, TBC1D30, TBC1D31, TBXA2R, TEAD1, TECPR2, TECRL, TEK, TENM2, TENM4, TFPI, TGFBR1, THADA, THPO, THSD7B, TINAG, TLCD4, TLCD4-RWDD3, TLN1, TLN2, TMEM108, TMEM161B, TMEM169, TMEM229B, TMEM245, TMEM82, TMPRSS7, TNKS2, TNPO1, TNXB, TRIM31, TRIM39, TRIM39-RPP21, TRIO, TRPV2, TSBP1, TSPAN5, TTC23L, TTC28, TTC6, TTC7B, TTL, TUBB, TUSC3, UAP1, UBAP2, UGDH, UNC119B, UPP2, UQCRQ, USH2A, VARS1, VARS2, VAT1L, VAV3, VEPH1, VPS11, VPS37D, VSTM4, VTI1A, VWA7, WDPCP, WDR46, WDR70, WDR72, WIPF1, WIPF3, WLS, WNK2, WWOX, XDH, XIRP1, XPO5, XYLT1, YAF2, YKT6, ZBBX, ZBTB21, ZBTB9, ZC3H6, ZCCHC10, ZCRB1, ZFHX3, ZFPM2, ZNF311, ZNF385D, ZNF592, ZNF618, ZNF641, ZNF804B, ZNF879, ZPLD1, ZRANB3, ZXDC
Column: 41431_2020_699_MOESM1_ESM.xlsx-Table_S5_10-Unnamed_10
Caption: Version with tracked changes

Genes (687): ABCB11, ABCB5, ABCC10, ABCC2, ABCC4, ABCF2, ABLIM1, ABTB2, ACADS, ACMSD, ACTA1, ACTN3, ADAM22, ADAM32, ADAMTS6, ADAMTSL1, ADCK2, ADCY8, ADGRL2, ADGRL4, AEN, AFAP1L2, AGR2, AIF1, AKAP12, AKAP13, AKAP19, ALG14, ALG9, ALK, ALKBH1, ANKRD44, ANKRD45, ANKS1B, ANXA10, AP1B1, AP1G1, APOBEC3F, APOBEC3G, ARAP2, ARHGAP24, ARHGAP26, ARHGAP27, ARHGEF38, ARPP19, ART3, ASF1B, ASIC2, ASTE1, ASTN2, ASZ1, ATF6B, ATOSA, ATOSB, ATP2C1, ATP6V1G2, ATP6V1G3, ATXN7, ATXN7L1, AUTS2, B3GALT4, BAG6, BCAR3, BCAT1, BCCIP, BMPER, BNC2, BRCA1, BTRC, BUD23, C17orf58, C19orf73, C1QL3, C3orf52, C4orf17, C6orf15, C6orf47, C8orf34, CABCOCO1, CACNB1, CACNB2, CACNB4, CACTIN, CADPS, CADPS2, CALN1, CAMK2B, CARMIL1, CASTOR1, CAV2, CCDC148, CCDC186, CCDC33, CCDC7, CCSER1, CCSER2, CD226, CD44, CD58, CD5L, CD6, CD9, CDC42BPG, CDCA7L, CDH11, CDH12, CDH2, CDH20, CDH23, CDH8, CDHR1, CDHR3, CDIN1, CDKAL1, CDKN2B, CDSN, CEP57, CERS6, CFTR, CHRD, CHST8, CHTOP, CIB4, CLCA4, CLCN2, CLCN3, CLDN10, CLIC1, CLINT1, CNBD1, CNDP2, CNOT10, CNR1, CNTFR, CNTN5, CNTNAP2, CNTNAP5, COG3, COG5, COL11A2, COL14A1, COL19A1, COL24A1, COL5A1, COL6A6, COX4I1, CPA2, CPA4, CPEB2, CPED1, CPNE4, CRACD, CRHR1, CRYBB3, CSMD1, CSMD3, CSNK2B, CSRNP3, CTNNA2, CTNNA3, CTNND2, CTR9, CTTNBP2, CUL9, CXCL13, CYB5R5, CYP4F8, DAAM1, DBNL, DCBLD1, DCC, DCDC1, DCTN3, DDR1, DDR2, DDX39B, DENND2A, DEPDC1, DEPTOR, DHDDS, DHX32, DIO2, DLC1, DLGAP3, DNAAF4, DNAH5, DNAI1, DNAI3, DNAJC22, DNAJC30, DNPH1, DOCK2, DPYSL2, DRAXIN, DSCAML1, DSE, DSN1, DSPP, DTNA, DTNB, DTNBP1, E2F4, EBAG9, EBF1, EBF2, EFR3B, EHD3, EIF2B5, ELAPOR1, ELMO3, EMC8, EMCN, EMID1, EPB41L3, EPHA4, EPHA5, EQTN, ERBB4, ERH, ESRRG, EVA1A, EXOC1, EXOC4, EYS, FAM180A, FAM76B, FBN2, FCHO2, FHIT, FIRRM, FLT3LG, FMN2, FOXP2, FRK, FRMD3, FRMD8, FSTL5, FYB1, GALNT13, GALNT16, GART, GBGT1, GCK, GDF9, GDNF, GGH, GIGYF2, GLI3, GLIS3, GLP1R, GMEB1, GNG12, GNL1, GOPC, GPANK1, GPATCH8, GPC2, GPC6, GPR39, GRAP2, GRB14, GRIA1, GRID1, GRIP1, GRK4, GRM5, GRM8, GSAP, GSTCD, GTF2A1L, GTF2H4, H2AC13, H2BC13, H3C10, HACD2, HBP1, HELB, HERC1, HHAT, HIVEP2, HIVEP3, HLA-B, HMBS, HS3ST5, HS6ST3, HTR2A, IBTK, IDO2, IGF1, IL38, IL6, IMMP2L, IMPG2, INKA2, INSYN2B, INTS12, INTS6, ITGA2B, ITGA5, ITGA6, ITM2C, JAK1, JHY, KANSL1, KCND2, KCNH1, KCNH2, KCNH3, KCNJ13, KCNJ15, KCNK1, KCTD8, KIF13A, KIF14, KIF16B, KIF1B, KIRREL1, KLF5, KLHL25, KLHL29, KREMEN1, KRT10, KRT28, KRT82, KRTAP4-7, L3MBTL2, LALBA, LAMB1, LAMC2, LCE1F, LCE2B, LCE2C, LCE3A, LGALS1, LHCGR, LHPP, LIN28B, LIN7B, LINGO2, LMOD1, LMTK2, LRFN5, LRP5, LRR1, LRRC63, LRRC75A, LRRTM1, LSAMP, LTBP1, LTN1, LYSET, MACROD2, MAG, MAGI1, MAGI2, MAML2, MAML3, MAN2A1, MANEA, MAPRE2, MAPT, MARVELD3, MATN1, MATN2, MCF2L2, MCM6, MCRS1, MDC1, MDN1, MEF2C, MEI4, MEIOC, MEIS1, MERTK, MFSD1, MGAT4C, MGST1, MGST2, MLEC, MLXIPL, MMP26, MMP3, MOAP1, MOB3B, MON1B, MPP3, MPRIP, MRTFA, MSH5, MTUS2, MUC21, MXI1, MYL7, MYLK, MYO15A, MYO18B, MYO1D, MYRFL, NAALADL2, NAV3, NBAS, NCKAP5, NCOR2, NDST3, NEDD4, NEK1, NEK7, NFASC, NFIC, NFKBIL1, NKAIN3, NOL10, NOL12, NOSIP, NPAS3, NR3C2, NRCAM, NRM, NRXN1, NRXN3, NUDT12, NUP205, OPCML, OR10AD1, OR6K3, OR6K6, PABPC4, PAK6, PALLD, PARD3B, PARVA, PCDH15, PCSK5, PDE10A, PDE11A, PDE1C, PDE5A, PDXP, PDZRN4, PEX14, PFDN6, PGAM2, PGLYRP4, PHACTR2, PHACTR4, PHLPP2, PHTF2, PIK3C2B, PIWIL4, PLCL1, PLEKHM1, PLEKHM2, PLPP4, PLXDC2, PLXNA1, PLXNA4, PM20D1, PMFBP1, POLD3, POLM, POLR1B, POLR2H, POU3F2, PPFIA3, PPHLN1, PPIL1, PPP1R18, PPP1R3C, PRDM5, PRDM8, PRICKLE2, PRKACA, PRKCE, PRKN, PRRC2A, PRRG2, PRSS35, PSD4, PSMD14, PSORS1C1, PTER, PTGFR, PTPN14, PTPRD, PTPRG, PTPRK, PTPRU, RAD51B, RAI14, RALGDS, RALYL, RANGAP1, RAP1A, RAP1GAP, RARRES1, RASGRF2, RBFOX1, RBM20, RBMS1, RBMS3, RELN, RFLNA, RFT1, RFX6, RGL2, RGS6, RHOBTB1, RIT2, RNASEL, RND1, RNF133, RNF148, RNF182, RNF217, RNLS, ROBO2, ROR2, RPL13A, RPL19, RPP25L, RSBN1L, RSRC1, RXFP1, S100A1, S100A12, S100A13, S100A5, S100A6, SACK1A, SACK1B, SAPCD1, SART3, SCARA3, SCEL, SCGN, SCN2A, SCN7A, SCYL2, SDK1, SEC11C, SEC16B, SEL1L2, SELE, SEMA3D, SENP7, SERPINB9, SERPINE3, SESN2, SH3BP1, SH3RF3, SKAP2, SLAMF1, SLC10A1, SLC13A4, SLC16A12, SLC20A1, SLC22A2, SLC25A21, SLC25A24, SLC25A34, SLC35F1, SLC35F4, SLC37A3, SLC39A9, SLC41A1, SLC6A5, SLC8A1, SLC9C1, SLC9C2, SLCO3A1, SLIRP, SLIT3, SMAP1, SMYD2, SNTG1, SNW1, SPATA16, SPATS2, SPG21, SPINK8, SPPL2C, SRFBP1, SSBP3, STAG3, STARD13, STARD3, STH, STK39, STMP1, STON1-GTF2A1L, SUMF1, SUPT3H, SVEP1, SWAP70, SYBU, SYCE1L, SYNE1, SYT6, TAC1, TAF4, TAF4B, TAFA2, TBC1D10A, TBC1D22A, TBC1D30, TBXA2R, TEAD1, TECPR2, TENM2, TENM4, TFPI, TGFBR1, THADA, THPO, TLCD4, TLCD4-RWDD3, TLN1, TLN2, TMEM108, TMEM161B, TMEM169, TMEM229B, TMEM245, TMEM82, TMPRSS7, TNKS2, TNPO1, TNXB, TRIM31, TRIM39, TRIM39-RPP21, TRIO, TRPV2, TSBP1, TSPAN5, TTC23L, TTC6, TTC7B, TTL, TUBB, TUSC3, UAP1, UBAP2, UNC119B, UPP2, UQCRQ, USH2A, VARS1, VARS2, VAT1L, VAV3, VEPH1, VPS11, VPS37D, VSTM4, VWA7, WDPCP, WDR46, WDR70, WDR72, WIPF1, WIPF3, WLS, WNK2, WWOX, XDH, XIRP1, XYLT1, YAF2, YKT6, ZBBX, ZBTB21, ZBTB9, ZC3H6, ZCCHC10, ZCRB1, ZFHX3, ZFPM2, ZNF311, ZNF385D, ZNF592, ZNF618, ZNF641, ZNF804B, ZNF879, ZRANB3, ZXDC
Column: 41431_2020_699_MOESM1_ESM.xlsx-Table_S5_12-Table_S5_12_Enrichment_for_dbGaP_terms_in_the_gene_list_from_Table_S5_10_nonSE
Caption: Version with tracked changes

Paper: PMC7575549 (part 2 of 2)
